Source: Rummagene, which extracts columns of genes from supplementary tables. Genes are given as human symbols even where the study used another organism, and not in the table's order.

Genes (643): BOLL, BPIFB2, BRINP2, F2, NKX2-4, CYP24A1, KRT75, NKX3-2, C2CD4D, H2AC25, TRIM72, CYP26A1, SLC17A3, FAM9C, NR5A1, MAGEA6, UGT1A8, SLC14A2, DIRAS1, CSAG3, TULP1, LGSN, H1-5, RETN, SLC1A6, RGS20, H3C7, KLK14, MUC22, NR2E1, GPM6A, UCN3, CPLX2, CLUL1, RASGRF1, KCNT1, ANKRD33, HMX2, H4C3, PRDM9, SLC3A1, AKR1C2, PAX3, CALB1, XAGE1B, H2BC9, HP, HOXA11, PRKCG, ALB, UGT2A1, COL25A1, ALPP, TERT, LCN15, TBR1, KCNU1, FABP3, HTR2C, GOLGA6L7, BTNL3, ZNF488, DSG3, PIWIL3, ABCC2, AKR1B10, CDH22, GGTLC2, IL13RA2, TMEM151B, KRT81, NKX6-3, SLC13A5, SCN4A, DCX, NEUROD1, GJB1, PI3, TRPM1, CST5, ADAMDEC1, GABRQ, PSG1, ZMAT4, PAK3, TAC4, SMKR1, SLC5A5, FXYD4, CAGE1, PTPRQ, PDCL2, LRRC3B, ADAM2, IL36RN, KHDC1L, MUCL1, CDHR5, ANKRD62, CD177, CDK5R2, SYNGR3, VGF, H3C12, UGT2B15, GJB6, ELANE, CTNND2, SLC38A8, SFTPC, MYCN, OBP2A, DDN, AKR1B15, PPBP, SLURP1, UTS2, UGT1A6, LRP1B, MAGEC1, TESMIN, NBPF6, CYP4F3, APOB, ZNF99, SLC6A18, MAGEA4, TKTL1, PAH, KLRC1, MAGEA12, PCK1, SHOX2, CREG2, ASTN1, AGTR2, KRT9, CASP14, ATP6V1C2, AKR1C1, GLP1R, KLK13, TAC3, TMPRSS3, VGLL2, FZD10, MCEMP1, ALX4, ODC1, ATP10B, NPW, AKR7A3, FSTL4, SLC6A4, APCDD1L, KRT6A, SPDYC, PCSK2, KIR3DL3, MUCL3, H2AC17, GZMB, LBP, FGA, NCCRP1, GLDC, UCHL1, PEG10, MMP11, SERPINA1, MEGF10, VSIG1, KLK6, SLC10A2, TDRD15, NHLH2, H3C2, PLG, DSCAM, SH2D5, STRA8, SRXN1, TEX48, SLC6A15, KIR2DL3, DRD5, TMEM207, PSG6, LHX9, PLA2G4E, NEIL3, H2AC12, NOX5, HTR3B, BPIFA1, LRRC26, CELF3, HES5, CABYR, CPS1, HORMAD1, B3GALT5, LY6K, CLVS2, PPP2R2C, ODAM, TNFSF11, APOA4, CCNP, CLDN6, SOX21, ZNF556, H2BC18, NTSR1, CASR, KRT85, LHFPL1, DIO1, CSTL1, MGAT3, STXBP5L, SLC32A1, H2AC21, H4C2, MUC6, HPDL, HBQ1, ADAM33, EPO, ILDR2, GRIN2A, HMGCS2, ITLN2, COL20A1, LGALS7B, RXFP2, FGL1, GABRG2, HSD3B1, REG1A, PAEP, SLC2A7, FAM9B, COLEC11, KRT17, FOXE1, RIMS4, KCNV1, CKMT2, TDRD5, VSIG2, SPDYE16, BASP1, UGT2B7, CEACAM8, KRT39, RIMS2, HSD17B2, H4C1, XKR3, KIR3DL2, PGLYRP3, SLC30A8, SP9, ASCL1, PTGES, SLC28A2, PSG4, AMHR2, GATA4, CLDN2, PRSS51, ANKRD18B, SPRR2G, CYP1A1, TNNT1, HAL, MTMR7, PRAP1, PLA2G2F, DLX1, POU6F2, DDX53, BNC1, BRSK2, HEPACAM2, TRIM9, FGF12, ADGRB1, KLK8, H2BC3, SPRR2A, XAGE3, ISM2, PSG3, MAGEA8, HES7, DLL3, CT83, KIR2DL4, MUC17, TF, UGT2B4, OTOG, COL9A1, HMGB3, S100A7, CARD14, UGT3A1, ADAMTS20, KIT, FGG, NMU, UCN2, WNT16, FABP7, ARMS2, AHRR, RIMS1, SNCG, TBX10, DSP, BARX1, H1-3, CACNG4, PSCA, APOF, FGB, KCNA7, KCNG2, ANGPT4, INA, NBPF4, OTOGL, STUM, KRT83, SOSTDC1, TMEFF1, H3C4, GLRA3, INSM2, PSG5, IL12RB2, CTCFL, TNNC2, H2AC14, MAGEA10, HOXC8, FAM25A, TXNRD1, S100P, GCLC, OR2H2, H1-4, PEBP4, SACK1A, CLDN18, REG4, H2AC4, TEX19, H2BC14, DSC3, HBE1, PHOX2B, RSPO3, AKR1D1, LCN1, BPIFB4, SYT4, TFDP3, DHRS2, KIR3DL1, GPD1, KANK4, CARMIL3, PCSK1, ENPP3, CALCA, H2AC16, SPX, WFDC5, PAX2, H4C5, H2AC7, PRSS3, CGREF1, KIR2DL1, KLK2, NLRP5, NECAB2, PRSS2, POU3F2, SYT14, H2AC13, PDE3A, MEIOB, NLRP11, PKP1, TMEM229A, CHRNA9, INSYN2A, RET, ONECUT3, F7, PCP4, PITX2, UBE2U, DPYSL5, CHI3L1, VAX1, SLC15A5, KLRF2, CYP2A6, ROS1, CNGA1, BANF2, NKX1-2, CTAG2, SPINK4, CGA, SBSN, RHCG, IL6, TTLL8, RCOR2, ZAN, ITLN1, DDC, KCNK12, CYP2B6, CPO, BMP6, CACNG1, KIAA0319, POU4F1, IRX4, NTMT2, KLRC2, NTS, YBX2, CRH, ENO3, SPRR2E, CHIA, WFDC12, MUC5AC, KLRC3, NOL4, PROK1, HCAR1, H2BC17, ADGRD2, UPK1B, CIB4, STXBP6, SERTM1, GPR15, ATP6V1B1, KRT33B, FGF10, TFF1, IGFBP1, TAF1L, DMBT1, GRK1, TM4SF20, FLG, RASGEF1C, CLEC2L, PAGE1, KYNU, GP2, CFHR5, BRDT, CGB8, CNNM1, PTHLH, LRRC31, OTX2, CCDC166, CALML3, MAGEB2, RSPH6A, NQO1, SPANXB1, EREG, RBFOX1, ANPEP, RASD1, AKR1C3, PIK3C2G, HRG, APOH, OR1F1, KRT6B, GPR52, H3C3, SPRR2F, TXNDC2, ARK2C, MAGEA1, KRT86, TENM1, IGF2BP1, ZDHHC22, TSPAN8, EVX1, CLEC2A, MSMB, CSF3, AGRP, BPIFA2, LY6D, BHLHA15, TMEM215, ACTL8, LOC102724197, TCP11, GFY, PDZRN4, SCN10A, DUSP4, ALK, TNMD, CSAG1, CDH18, TM4SF4, KRT16, IL21, UGDH, MYEOV, WDR87, MYL7, ADGRF4, SUN3, UPK2, SIX3, PURG, SPMAP2, PCDHA7, UGT1A7, SERPINB3, ZNF560, GAL, IL17C, MYBPC1, NLRP8, KLK5, LIN28A, HHIPL2, INHA, H3C13, H4C4, CLEC4F, KRT14, F11, SERPIND1, PNMA5, HHATL, OLFM4, ANKRD34C, MAGEE2, INSL4, GABRA2, FGF19, SLC7A2, PHACTR3, ASPNAT, NR0B1, PLK5, FRG2C, TNS4, CNGA3, GBX2, SERPINB5, CCR10, CYP4F11, FGF21, TEX15, NIPAL4, NEURL1, SLC22A7, LRRC19, ALX1, GRIN1, TMEM132D, SOHLH2, MEIOSIN, CHML, EPHA5, SIM1, CALY, SALL3, DGKB, SOHLH1, TSHR, SPRR1B, SPRR2D, SPATA22, UNC13A, ETNPPL, DAB1, CD300LG, AFF2, FOSL1, FTCD, ZNF492, H2AC8, LRRTM3, DLK1, PTPRR, ACP7, RAD21L1, SERPINB13, NR0B2, CAMP, ITPRID1, GNG4, CALN1, STRIP2, KCNJ18, BPIFB1, KLK12, H2BC11, H3C1, GBX1, GPX2, KCNF1, ZFP42, EPGN, ST8SIA2, CDHR2, PLA2G3, H3C8, OBP2B, IGLL1, LYPD3, SLITRK2, SDR9C7, NPBWR1, PCDH19, CALCB, SLC16A14
Column: 204_2023_3671_MOESM11_ESM.xlsx-Female_DEG-Unnamed_0

Genes (216): UCN3, GBX1, PAGE2B, RTBDN, EIF4E1B, MROH2A, SLC3A1, HOXA11, TAGLN3, UGT1A6, ADAM11, SUGCT, TDRD1, PEX5L, ZNF556, CLCNKB, SYT2, ZFR2, CALHM3, CAMK2N2, NECAB2, RIMBP2, KIF5C, HTR2C, BEX1, NPTX1, SLC14A2, KCNH5, AP3B2, CHST8, HSF5, IZUMO2, OLFM4, ZNF716, PIPOX, GPR156, ZNF98, DLGAP3, SCGB3A1, SIX2, MTTP, SYN2, CALCA, CHGA, MAGEA8, PRDM13, ZNF560, MTMR7, TKTL1, ZIC5, KLK12, CD177, ENO3, NKAIN2, KCNV1, NPAS3, POU6F2, LRP1B, NME8, RNF182, COL2A1, PAPPA2, CUX2, CACNA1B, NEFM, AMH, SULT1B1, CALML3, FGF12, SBSN, ZNF676, HBE1, SCG3, SST, CYP4F3, DDC, SLC34A1, GRIK3, ATP1A3, PROC, CAPNS2, ADGRB1, HTR3B, CEACAM16, DLK1, OGDHL, LHFPL4, HOXA1, SCG2, SLC30A3, KCNQ2, DLGAP1, KIRREL2, HES6, TM4SF20, CPA2, HEPH, SCN3A, EML6, AK5, MUCL3, SLC34A3, MYT1, KCNJ1, CELF4, DPP10, ASCL1, NOS1, ASTL, LCN15, KCNH2, ADAMTS20, PAX7, KNG1, CNMD, ESPNL, PNMA5, ASTN1, KLK14, FXYD4, AOC1, SYT4, FEV, CNTNAP5, NEFL, DLL3, CD69, CTAG2, ISX, INSM1, SAGE1, LIN28A, NTSR1, TLX1, XG, LINGO4, CCKBR, TMEM229A, PRRT4, BTNL8, F2, CRLF1, F7, LHX9, CSMD1, ADRA2B, SPX, CALB1, SRRM4, MAPT, WFDC5, TSPAN2, TRDN, SLC38A3, CELF3, SPDYC, GRIN2A, DPYSL5, CALML5, LCT, STXBP5L, VAV3, ZDHHC22, SERPINA5, BTNL9, FAM181A, ORM1, SEZ6L, CRHR2, MAFA, NELL1, PRLHR, KCNH6, ADH6, NTS, VWA5B2, CDH8, PRSS1, NKPD1, PTCHD1, GRIN2C, BEGAIN, PCSK2, ABCC2, UNC13A, AMBP, ZIC4, DLX6, ZIC1, CRYBA2, SCGB3A2, LCN12, VGF, TMEM59L, AOX1, LCN8, KCNF1, CPLX2, CAV3, ZMAT4, HRH3, ORM2, RET, KRT13, TRIM72, ACTL8, SCN4A, HMX2, JPH3, SYT5, TLCD3B, ECEL1, PAH, APLP1, CTCFL, SYT14
Column: 204_2023_3671_MOESM11_ESM.xlsx-Male_DEG-Unnamed_0

Genes (6): CD177, EREG, CYP1A1, GJB6, FGG, NQO1
Column: 204_2023_3671_MOESM11_ESM.xlsx-Common_DEGs_and_DEMs-DEGs

Genes (9): PLA2G4E, CST5, TNS4, TXNRD1, NQO1, FGL1, KRT16, DUSP4, STRIP2
Column: 204_2023_3671_MOESM11_ESM.xlsx-9_DEGs-function-female_smoker_DEMs_associated_with_tumor_size

Paper: PMC10861769
